Paper: PMC3353916
Gene lists read by software from the paper's tables and supplementary files (Rummagene). Names were converted to human gene symbols, whatever the organism studied; row order is not kept.

Column: pone.0037398.s002.xls-Tab_2-Unnamed_0
Caption: (±14.3). The values for the replicates of the confirmatory test are available in Supplementary **Table S2**  Contains the data from the confirmatory testing of 23 ISGs and the ANOVA analysis. The contents of each Tab are as follows: Tab 1: For each cell type (Control or ZAP) the percentage of infected, ISG-expressing cells (%GFP-positive in RFP-positive population) is shown for each of the 23 ISGs and Fluc control. The difference in the mean percentage infected is also shown. Tab 2: The difference in the mean percentage of cells infected in the two cell types (% infected in the control cells minus % infected in the ZAP cells) is shown for the 23 ISGs and Fluc control, sorted by the magnitude of the difference. Tab 3: The estimated interaction coefficients from ANOVA for the 23 ISGs and the corresponding P values are shown.(XLS)  Click here for additional data file
Genes (21): IFIH1, MYD88, IFIT5, PSMB9, IFNLR1, ANXA2R, PHF11, SAMD4A, SSBP3, CXCL9, COMMD3, SAMHD1, MAB21L2, IRF2, IFITM3, SMAD3, S100A8, UPP2, IRF7, BTN3A3, RASSF4

Column: pone.0037398.s002.xls-Tab_3-Unnamed_0
Genes (22): IFNLR1, PHF11, MYD88, IRF2, RIGI, IFIT5, UPP2, PSMB9, CXCL9, RASSF4, SMAD3, BTN3A3, S100A8, SAMHD1, IFIH1, IRF7, SSBP3, IFITM3, SAMD4A, ANXA2R, MAB21L2, COMMD3

Column: pone.0037398.s001.xls-Tab_1-Unnamed_0
Caption: infected cells for each ISG in the two cell types is provided in Supplementary **Table S1**  Contains the data from the primary screen and the Poisson regression analysis. The contents of each Tab are as follows: Tab 1: For each cell type (Control or ZAP) the percentage of the infected, ISG-expressing cells (%GFP-positive in RFP-positive population) is shown for each ISG. Samples with less than 5000 cells for analysis, or <30% transduction efficiency are excluded. A normalized value for each ISG within the cell type, defined by the mean and standard deviation of all the samples, was calculated in excel by the STANDARDIZE function. Tab 2: The 292 ISGs for which data were available in both the Control and ZAP cells were sorted based on the percentage of infected cells in the Control cells. The difference in the percentage infected (% infected in the control cells minus % infected in the ZAP cells) is also displayed. Tab 3: The data in Tab 2 is sorted by the magnitude of the difference in percentage of cells infected in the two cell types. Tab 4: For each ISG, the number of cells in quadrant 1 (RFP+, GFP−) and quadrant 2 (RFP+, GFP+) are shown for the two cell types. The estimated interaction coefficient and corresponding P value (and adjusted P value) obtained in the Poisson regression analysis are shown for each ISG. Tab 5: The results from the Poisson regression analysis (from Tab 4) on the 292 ISGs are displayed, sorted by the magnitude of the estimated interaction coefficient.(XLS)  Click here for additional data file
Genes (306): PLEKHA4, C4orf33, PADI2, CGAS, STARD5, PFKFB3, EXT1, LAMP3, GK, HESX1, LGALS3, CD69, ATF3, BLVRA, COXFA4L3, FNDC4, DDIT4, AMPH, UNC93B1, NDC80, JAK2, FAM241A, XAF1, RNF24, BAG1, ABTB2, MAP3K14, AKT3, ANKFY1, GMPR, SQLE, MT1M, CCNA1, USP18, GBP3, PRKD2, TRIM14, MVB12B, NOD2, ARHGEF3, KIAA0040, SLC1A1, ANGPTL1, MYD88, IFIT5, CNP, CYTH1, ATP10D, SLC15A3, OPTN, PMAIP1, MAB21L2, MASTL, PHF11, DUSP5, SECTM1, PRAME, GLRX, NMI, ALYREF, RASSF4, SAA1, STEAP4, ETV6, IFIT3, CHMP5, FFAR2, MKX, PSMB8, FZD5, CD9, TNFAIP6, CRP, CCL4, STAT1, FBXO6, LGALS9, PIM3, PPM1K, TYMP, CRY1, SCO2, PLIN2, HLA-F, BCL3, IRF7, APOL1, ANKRD22, PABPC4, IL15, GAK, NPAS2, TRAFD1, ALDH1A1, CD80, HLA-C, EIF3L, PI4K2B, TMEM255A, MAP3K5, IFNGR1, CXCL11, MT1H, ANXA2R, NAMPT, OGFR, GBP1, HLA-E, SOCS1, GALNT2, VMP1, CTCFL, SIRPA, MTHFD2L, GBP5, TRIM5, STAP1, HK2, NUP50, HPSE, HES4, MS4A4A, CCDC92, IRF9, B2M, GBP4, CLEC2B, B4GALT5, WARS1, GBP2, FCGR1A, PMM2, CCL8, GPATCH11, MX2, TXNIP, IL1R1, ZNF385B, SLC25A28, SCARB2, ADM, PTMA, PXK, MT1G, BMAL1, MCUB, THBD, MSR1, IFI30, IFI27, MX1, IRF1, LY6E, TAGAP, TREX1, COMMD3, NFIL3, ARG2, SUN2, NT5C3A, APOL2, RPL22, EPAS1, RNF19B, ULK4, NCF1, STAT2, TLR3, SLFN5, ERLIN1, GCH1, WHAMM, SAMD4A, SLC25A30, GEM, LAP3, TIMP1, IFITM2, TRIM21, CD38, CEBPD, GLIPR2, ADAMDEC1, GJA4, NCOA3, TNFSF10, IL15RA, ISG15, PNPT1, DTX3L, TNFRSF10A, RIGI, TRIM38, STAT3, RASGEF1B, LIPA, RTP4, TMEM268, CASP7, CYP1B1, JADE2, HERC6, FLT1, EPSTI1, P2RY6, IFI16, BATF2, SOCS2, HLA-G, RBCK1, DCP1A, SNN, JUNB, HSH2D, IFNLR1, PUS1, DHX58, MT1F, C1S, SERPINB9, PLAAT4, MAFB, MT1X, LGMN, ZBP1, SPSB1, CD74, CD274, PSMB9, DYNLT1, GTPBP2, PDGFRL, IFI44, NRN1, IMPA2, IFIH1, S100A8, CFB, ISG20, AIM2, FKBP5, PNRC1, CPT1A, IFITM3, BTN3A3, PLSCR1, TENT5A, SMAD3, DEFB1, APOBEC3A, RTCB, PDK1, ABLIM3, OAS2, IRF2, CCND3, YBX3, IL17RB, HEG1, NAPA, EHD4, FUT4, ETV7, SSBP3, IFI35, HELZ2, OASL, LMO2, VAMP5, IFI6, TNFAIP3, IFI44L, UPP2, RGS1, RNASE4, MAX, AHNAK2, RAB27A, LRG1, GPX2, GCA, SLC16A1, NEURL3, CDK17, MCL1, MAFF, GZMB, PML, MICB, RNF213, GTPBP1, G6PC1, CLEC4E, BCL2L14, DEPP1, IGFBP2, CX3CL1, UBE2L6, CMTR1, TMEM51, TAP2, RNF114, IL1RN, CCL19, SAMHD1, CREB3L3

Column: pone.0037398.s001.xls-Tab_2-Unnamed_1; pone.0037398.s001.xls-Tab_3-Unnamed_1; pone.0037398.s001.xls-Tab_4-Unnamed_1; pone.0037398.s001.xls-Tab_5-Gene_Symbol
Genes (275): GCH1, TNFSF10, ZBP1, BTN3A3, CCND3, JUNB, MYD88, TRIM38, MVB12B, AKT3, CD274, APOL2, HLA-G, LAP3, RNF114, OGFR, DEPP1, CYP1B1, ZNF385B, SLFN5, TXNIP, ETV7, GBP2, IFIT5, VMP1, GBP5, STAT3, VAMP5, SLC15A3, HK2, TMEM268, MX1, IFNGR1, APOBEC3A, GTPBP2, AHNAK2, IL1R1, SECTM1, APOL1, STAT1, HES4, ERLIN1, YBX3, CDK17, NCOA3, MKX, RASSF4, CRY1, FNDC4, IFITM2, ULK4, GBP1, GJA4, LGALS3, PMAIP1, GPATCH11, RTP4, BCL2L14, MCL1, PRAME, GMPR, EHD4, UNC93B1, TNFAIP6, IFI30, PADI2, FBXO6, IL15, CCDC92, MSR1, PLSCR1, ATF3, GEM, UBE2L6, GCA, HLA-E, DDIT4, NUP50, SERPINB9, CD80, SOCS2, RNF213, RASGEF1B, AMPH, BCL3, PXK, HLA-C, SOCS1, CRP, GALNT2, MCUB, STEAP4, PUS1, LGALS9, PDK1, PNRC1, TRIM5, ANKFY1, RGS1, IRF7, OAS2, MAP3K5, EIF3L, NDC80, TRAFD1, SCARB2, DHX58, IL15RA, MAFF, SQLE, CPT1A, CX3CL1, BAG1, TNFRSF10A, CGAS, SSBP3, IFITM3, SAMHD1, ANXA2R, WHAMM, IFIT3, MT1G, RBCK1, OASL, P2RY6, HELZ2, CASP7, TRIM14, CLEC2B, SCO2, SAA1, RNF19B, HSH2D, GTPBP1, SAMD4A, NRN1, ANKRD22, C4orf33, NCF1, LY6E, COXFA4L3, STAT2, WARS1, MAX, RNASE4, GZMB, FKBP5, ANGPTL1, IFI6, ARHGEF3, JAK2, HERC6, TAP2, PPM1K, PMM2, CCL8, MICB, THBD, IMPA2, CCNA1, EXT1, PLIN2, PML, CD74, GBP3, USP18, OPTN, PLEKHA4, SPSB1, COMMD3, MTHFD2L, C1S, SMAD3, ISG15, CD69, TYMP, TREX1, IFNLR1, CD38, GLIPR2, RIGI, MT1X, TRIM21, FFAR2, GPX2, AIM2, NFIL3, CEBPD, ADAMDEC1, DYNLT1, PHF11, MAB21L2, IL1RN, UPP2, NEURL3, RNF24, DCP1A, IFI44L, LMO2, S100A8, HEG1, IRF9, PSMB8, ALYREF, PNPT1, PTMA, CYTH1, MT1H, STARD5, B2M, EPSTI1, NAPA, BATF2, TMEM255A, ISG20, IL17RB, EPAS1, FAM241A, TIMP1, NT5C3A, XAF1, BLVRA, CFB, TNFAIP3, CCL4, TLR3, STAP1, IFI27, IRF2, LGMN, HPSE, GAK, DUSP5, LRG1, MS4A4A, TAGAP, PDGFRL, PIM3, MT1F, IFI35, HESX1, PLAAT4, RAB27A, SLC25A28, ABTB2, IFIH1, LIPA, TMEM51, CD9, FCGR1A, CXCL11, GLRX, MT1M, DTX3L, BMAL1, ARG2, IRF1, PSMB9, CHMP5, SUN2, ADM, NMI, SLC25A30, IFI44, HLA-F, FUT4, SLC16A1, DEFB1, PRKD2, B4GALT5, SNN, NOD2, FLT1, KIAA0040, LAMP3

Column: pone.0037398.s003.xls-Tab1-Confirmatory_Screen_1-Gene_name; pone.0037398.s003.xls-Tab2-Confirmatory_Screen_2-Gene_name; pone.0037398.s003.xls-Tab3-Confirmatory_Screen_3-Gene_name
Caption: three independent experiments. Data from each of the three screens are shown in Supplementary **Table S3**  Contains the data from the confirmatory testing of 87 ISGs and the ANOVA analysis. The contents of each Tab are as follows: Tab 1: This tab shows the results from the first of the three confirmatory screens of 87 ISGs. For each cell type (Control or ZAP) the percentage of infected, ISG-expressing cells (%GFP-positive in RFP-positive population) is shown. The data displayed includes the average %infected from each replicate, the standard deviation (SD), as well as the average transduction percentage and standard deviation (SD). The average number of cells analyzed after gating on singlet cells is also shown with the standard deviation (SD). The results of the ANOVA analysis are displayed at the bottom of the table. The estimate column refers to the magnitudes of the synergy effects. Those ISGs having a negative estimated coefficient on the interaction term and a P value<0.05 were considered to potentially synergize with ZAP. Tab 2: This tab shows the results from the second of the three confirmatory screens of 87 ISGs. Tab 3: This tab shows the results from the third of the three confirmatory screens of 87 ISGs. The 87 genes were divided into two groups for performing the transduction and infection steps of the screen. The genes belonging to each group are highlighted by different colors. Tab 4: This tab displays the ANOVA results from the combined normalized confirmatory screens of 87 ISGs. Those ISGs having a negative estimated coefficient on the interaction term and an adjusted P value<0.05 were considered to significantly synergize with ZAP.(XLS)  Click here for additional data file
Genes (81): FBXO6, LMO2, UBE2L6, ADAMDEC1, ISG15, CD69, ANGPTL1, IRF9, GBP2, ETV7, LAMP3, COMMD3, GEM, SOCS2, SMAD3, PHF11, PLIN2, RASSF4, GTPBP2, FUT4, IFIT5, MAB21L2, GTPBP1, DHX58, PSMB8, LGALS3, SSBP3, SAMD4A, IRF1, ARG2, UPP2, DEFB1, EPSTI1, TMEM51, GCH1, CRP, CCL19, PDK1, SNN, BATF2, MYD88, TAGAP, TIMP1, MAFF, TMEM255A, MKX, ANKRD22, MAP3K14, ANXA2R, S100A8, IFI44L, PSMB9, LRG1, STAT3, ERLIN1, RIGI, DDIT4, PMAIP1, ABTB2, IFITM3, KIAA0040, HELZ2, SAMHD1, IFNLR1, CTCFL, C4orf33, IRF7, DEPP1, IRF2, MT1X, MCUB, IFIH1, GBP5, HPSE, GBP4, ISG20, GPATCH11, BTN3A3, NEURL3, CDK17, VAMP5

Column: pone.0037398.s003.xls-Tab4-Normalized_data_analysis-Gene
Genes (21): TMEM255A, MAP3K14, ANXA2R, C4orf33, CTCFL, IFNLR1, VAMP5, MCUB, DDIT4, ISG15, MYD88, IRF7, IRF2, IRF1, RIGI, GBP5, UBE2L6, DEPP1, IFIH1, BATF2, GPATCH11
